Paper: PMC8448017
Source: Rummagene, which extracts columns of genes from supplementary tables. Genes are given as human symbols even where the study used another organism, and not in the table's order.

Column: SJG-27-223.nxml--Unnamed_0
Caption: 0.05, | log2FC | ≥ 1.0), including 66 upregulated RBPs and 66 downregulated RBPs [**Supplementary Table S1**]  Differentially expressed RBPs in CRC tumorsUpregulated genesTRIM71DDX53PIWIL1RNF113BLIN28BIGF2BP1IGF2BP3LIN28ANANOS3DAZ1BOLLAZGP1NXF3PABPC1LMEX3AZC3HAV1LRPL22L1BOP1PABPC3GTF3AZNF239PTRH1CD3EAPNPM2PUS7RANBP17CTU1DNMT3BEXO1TDRD1NPM3PUS1ADAT2TERTWDR4BYSLDKC1RPS21RNASEH2AEIF5A2CMSS1RNASE7POP1RRP9NOP56NXT1AENNKRFRRP12NOP2XPOTMETTL1EXOSC5EXOSC4RUVBL1TRMT1NUFIP1UTP14ARRS1RPP40IPO4RAE1EZH2BRCA1DCAF13RBM44Downregulated genesSPATS2LMRPL35RNASEKTLR8AFF1TDRD7IFIT2AUHISG20NUDT16ENDOURNASE6ZC3H12DMBNL1POLR2FSIDT1LRRFIP2CPEB2IFIT1SAMD4ATEP1SECISBP2LMVPSNRPNSMAD7RBFOX1SIDT2ZCCHC24DQX1RNASE1DZIP1RAVER 2ENOX1RBMS3RBM47CPEB3A1CFRNASELPPARGC1BAFF2ZC3H12CPABPC5DDX25OASLDDX60RIOK3TSTTLR7TDRD10EIF4E3PPARGC1ARBM24TLR3RPL10LPDCD4CELF4RBM20RALYLAFF3NOVA1CPEB1ELAVL4ELAVL3RBPMS2KHDRBS2RBFOX3
Genes (131): A1CF, ADAT2, AEN, AFF1, AFF2, AFF3, AUH, AZGP1, BOLL, BOP1, BRCA1, BYSL, CELF4, CMSS1, CPEB1, CPEB2, CPEB3, CTU1, DAZ1, DCAF13, DDX25, DDX53, DDX60, DKC1, DNMT3B, DQX1, DZIP1, EIF4E3, EIF5A2, ELAVL3, ELAVL4, ENDOU, ENOX1, EXO1, EXOSC4, EXOSC5, EZH2, GTF3A, IFIT1, IFIT2, IGF2BP1, IGF2BP3, IPO4, ISG20, KHDRBS2, LIN28A, LIN28B, LRRFIP2, MBNL1, METTL1, MEX3A, MRPL35, MVP, NANOS3, NKRF, NOP2, NOP56, NOVA1, NPM2, NPM3, NUDT16, NUFIP1, NXF3, NXT1, OASL, PABPC1L, PABPC3, PABPC5, PDCD4, PIWIL1, POLR1G, POLR2F, POP1, PPARGC1A, PPARGC1B, PTRH1, PUS1, PUS7, RAE1, RALYL, RANBP17, RBFOX1, RBFOX3, RBM20, RBM24, RBM44, RBM47, RBMS3, RBPMS2, RIOK3, RNASE1, RNASE6, RNASE7, RNASEH2A, RNASEK, RNASEL, RNF113B, RPL10L, RPL22L1, RPP40, RPS21, RRP12, RRP9, RRS1, RUVBL1, SAMD4A, SECISBP2L, SIDT1, SIDT2, SMAD7, SNRPN, SPATS2L, TDRD1, TDRD10, TDRD7, TEP1, TERT, TLR3, TLR7, TLR8, TRIM71, TRMT1, TST, UTP14A, WDR4, XPOT, ZC3H12C, ZC3H12D, ZC3HAV1L, ZCCHC24, ZNF239
